Paper: PMC10327285
Source: Rummagene, which extracts columns of genes from supplementary tables. Genes are given as human symbols even where the study used another organism, and not in the table's order.

Column: media-3.xlsx-Table_S12-se_standard_error_proteins_having_raw_p-values_below_0_05_are_bolded_and_highlighted_; media-3.xlsx-Table_S13-Unnamed_1; media-3.xlsx-Table_S23-Unnamed_0; media-3.xlsx-Table_S24-Unnamed_1
Caption: Height and weight across the waves can be found in the supplementary material (see **Additional file 3**)
Genes (63): IGF1, GC, IGFBP2, SAA2, GSN, SERPINC1, PON3, BCHE, CFP, CPN1, F13A1, C7, SHBG, ADIPOQ, ENG, APOA2, ITIH2, SERPINA4, MMP2, CFI, S100A9, APOB, ADAMDEC1, TGFBI, PRG4, SERPINA6, CHL1, CRP, APOD, VCAM1, LRP1, SAA1, CFH, APCS, C4BPA, CACNA2D1, C4BPB, CDH13, LSAMP, C3, KIT, ALDOB, FBLN1, IL1RAP, SPP2, TKT, CFB, FAH, GGH, SLC3A2, PRG2, HSPG2, SAA4, S100A8, C8G, TIMP2, ITIH1, SPARCL1, NCAM1, APOA4, CNTN1, ADAMTSL4, TTR

Column: media-3.xlsx-Table_S14-se_standard_error; media-3.xlsx-Table_S15-Unnamed_1; media-3.xlsx-Table_S16-se_standard_error; media-3.xlsx-Table_S17-Unnamed_1; media-3.xlsx-Table_S26-se_standard_error; and 1 more
Caption: Height and weight across the waves can be found in the supplementary material (see **Additional file 3**)
Genes (14): SHBG, C7, CFP, CFB, PRG4, ITIH2, SPP2, APCS, BCHE, CRP, CFH, C4BPA, LCAT, CFI
